Paper: PMC12525187
Gene lists read by software from the paper's tables and supplementary files (Rummagene). Names were converted to human gene symbols, whatever the organism studied; row order is not kept.

Column: ijms-26-09479.nxml-Table_1-Isozyme_Name; ijms-26-09479.nxml-Table_1-Gene_Name
Genes (6): ADH1A ADH1B ADH1C ADH4 ADH5 ADH6

Column: ijms-26-09479.nxml-Table_1-Synonym_Name; ijms-26-09479.nxml-Table_1-Km_EtOH
Genes (7): ADH1A ADH1B ADH1C ADH4 ADH5 ADH6 ADH7
